Paper: PMC4917084
Gene lists read by software from the paper's tables and supplementary files (Rummagene). Names were converted to human gene symbols, whatever the organism studied; row order is not kept.

Column: pone.0157896.s002.xlsx-Sheet1-Kinase
Caption: enriched for the corresponding kinase classes. Insignificant results are represented by white color. See **S2 Data**  Expression values and tissue preferences of kinases with corrected p-values in the PS1D-70 dataset.(XLSX)  Click here for additional data file
Genes (10): AKT1 ATR AURKA CAMK2B CDK2 GSK3B MAPK3 NEK6 PRKCA PRKD1
